Source: Rummagene, which extracts columns of genes from supplementary tables. Genes are given as human symbols even where the study used another organism, and not in the table's order.

Genes (8): JAK3, STAT4, TYK2, STAT5B, JAK1, STAT2, STAT1, STAT3
Column: cancers-13-02611.nxml--JAK
Caption: humans have been reviewed extensively and the most prominent immune phenotypes are summarized in **Table 3**  Mutations in the JAK-STAT pathway resulting in patient’s immune dysfunctions and immunological phenotypes of respective knock-out/-in miceJAK1JAK3TYK2STAT1GOF (e.g., STAT1Y170N; STAT1C174R)STAT2STAT3GOF (e.g., STAT3Q344H)STAT4STAT5B

Paper: PMC8197909
